Paper: PMC8772330
Gene lists read by software from the paper's tables and supplementary files (Rummagene). Names were converted to human gene symbols, whatever the organism studied; row order is not kept.

Column: ao1c03501.nxml--Unnamed_0
Caption: 5°. Thus, 60 blends of ethanol–diesel were prepared, twenty each with three selected surfactants (**Tables 1**)  Ethanol–Diesel Microemulsions Prepared with Different Proofs of Ethanol Using Ethyl Acetate as Surfactantfuel blendDEE1DEE2DEE3DEE4DEE5DEE6DEE7DEE8DEE9DEE10DEE11DEE12DEE13DEE14DEE15DEE16DEE17DEE18DEE19DEE20
Genes (17): ARHGEF9, CDKL5, GABRA1, GNAO1, KCNQ2, KCNT1, PCDH19, PLCB1, SCN1A, SCN2A, SCN8A, SLC25A22, SPTAN1, ST3GAL3, STXBP1, SZT2, TBC1D24
